Paper: PMC11985093
Source: Rummagene, which extracts columns of genes from supplementary tables. Genes are given as human symbols even where the study used another organism, and not in the table's order.

Column: main.nxml-Table_1-Genes
Genes (9): PECAM1, NTRK1, S100B, BDNF, NTF4, GDNF, NTRK3, NGF, NTRK2
